Paper: PMC10242447
Source: Rummagene, which extracts columns of genes from supplementary tables. Genes are given as human symbols even where the study used another organism, and not in the table's order.

Column: mmc2.xlsx-TI_DEGs-Table_S1_TIGs_Comparison_between_each_trained_monocyte_sub-population_T3m_LPS_with_monocytes_T0_LPS
Caption: by comparing T0_LPS and T3m_LPS, which were defined as trained immunity response genes (TIGs) (**Table S1**)  Table S1. TIGs: Comparison between each trained monocyte subpopulation (T3m_LPS) with monocytes (T0_LPS)
Genes (765): ABCA1, ABCA6, ABL2, ACOD1, ACSL1, ACSL4, ACTG1, ACTN1, ACTR2, ADA, ADAM17, ADAM19, ADGRE2, ADGRE5, ADM, ADORA2A, ADSS2, AGAP3, AGPAT4, AHNAK, AIM2, AK4, AKIRIN2, ALCAM, ALOX5AP, AMD1, AMPD3, ANKRD11, ANKRD12, ANKRD28, ANO6, ANPEP, ANTXR2, ANXA2, ANXA2R, ANXA5, AP1S2, APLP2, APOBEC3A, APOL2, AQP9, ARAP2, ARF4, ARFGAP3, ARHGDIA, ARID5B, ARL4C, ARL6IP5, ARL8B, ARLN, ARRDC3, ARRDC4, ASAP1, ASCL2, ASH1L, ASPH, ATF3, ATG3, ATP13A3, ATP1A1, ATP1B3, ATP6V0B, ATP6V0C, ATP6V0E1, ATP6V1F, ATP6V1G1, ATP6V1H, ATXN1, B2M, B3GNT5, BAALC, BANP, BASP1, BATF3, BAZ1A, BCAT1, BCL2A1, BCL2L14, BIRC3, BLTP3B, BLVRA, BNIP3L, BRI3, BRK1, BTF3, BTG1, BTG3, BZW1, C1orf122, C1orf21, C21orf91, C3AR1, CACNA1A, CALHM6, CALM1, CALM2, CALR, CANX, CAP1, CAPG, CAPN2, CASP10, CASP5, CASP7, CASP8, CAST, CCL2, CCL20, CCL3, CCL3L1, CCL4, CCL4L2, CCL7, CCR1, CCZ1, CD109, CD226, CD274, CD40, CD48, CD53, CD59, CD63, CD68, CD69, CD80, CD82, CD83, CD86, CD93, CD99, CDC42EP2, CDC42EP3, CDC42SE2, CEBPB, CEP135, CEP170, CES1, CFB, CFLAR, CFP, CHD4, CHMP2A, CHST7, CKAP4, CLCF1, CLEC2B, CLEC2D, CLEC5A, CLEC7A, CLIC2, CLTA, CLTC, CNDP2, CORO1C, COTL1, COX17, COX4I1, COXFA4L3, CPVL, CREBRF, CREG1, CREM, CRIM1, CSF2, CSF3, CSF3R, CSRNP1, CSTA, CSTB, CTNNA1, CTSC, CTSD, CTSL, CTSZ, CXCL1, CXCL10, CXCL11, CXCL16, CXCL2, CXCL5, CXCL8, CYBA, CYBB, CYFIP1, CYP1B1, CYRIA, CYTIP, DAZAP2, DBI, DDX17, DDX3Y, DDX60L, DENND4A, DHX58, DICER1, DLD, DMXL2, DNAAF1, DNAJA1, DNAJB11, DNAJB6, DNAJC3, DNTTIP2, DOCK4, DOCK8, DOT1L, DSE, DUSP16, DUSP2, DUSP5, DUSP6, DYNC1H1, DYNLL1, EAF1, EBI3, EDEM1, EEF1D, EFHD2, EHD1, EIF4A1, EIF5, ELF1, ELOVL7, EMD, EMP3, ENG, ENY2, EPB41L3, EPM2AIP1, EREG, ERGIC1, ETHE1, EVA1B, EVL, EXT1, FAM107B, FAM133B, FAU, FCAR, FCGR3A, FCGRT, FCN1, FERMT3, FFAR2, FGD2, FGL2, FGR, FKBP5, FLNA, FLOT1, FNBP4, FNDC3B, FOSL2, FOXO3, FOXP1, FTL, GABARAP, GABARAPL2, GADD45B, GADD45GIP1, GAPDH, GBP1, GBP2, GBP4, GBP5, GCA, GCH1, GCLC, GCLM, GJB2, GLIPR1, GLIPR2, GNA12, GNA15, GNB1, GNB4, GNG2, GNS, GPAT4, GPBP1, GPR108, GPX4, GRAMD1A, GRN, GSDME, GSTK1, GSTO1, GTF2B, HCAR3, HCK, HDGF, HEG1, HERC5, HES4, HIF1A, HIPK2, HK2, HLA-C, HLA-DPA1, HLA-E, HLA-F, HMGA1, HNRNPA2B1, HNRNPH2, HNRNPM, HOMER3, HPSE, HSH2D, HSP90B1, HSPA5, HSPA9, IAH1, ICAM2, IDO1, IER2, IER3, IFI30, IFI35, IFIH1, IFIT1, IFIT2, IFIT3, IFITM1, IFITM2, IFITM3, IFNB1, IFNGR1, IGSF6, IL10, IL10RA, IL12A, IL13RA1, IL15, IL18, IL19, IL1A, IL1R1, IL1RN, IL27, IL2RA, IL2RG, IL36G, IL3RA, IL6, IL6R, IL7R, INSIG1, IQGAP2, IRAK1, IRAK2, IRAK3, IRF1, IRF7, IRF8, ISG15, ISG20, ITGA5, ITGAV, ITGAX, ITGB1, ITGB8, JAK1, JARID2, JPT1, JUN, JUND, KANK1, KCNJ2, KCTD12, KDELR2, KDM6A, KDM7A, KHDRBS1, KLF4, KLF6, KMO, KMT2C, KMT2E, LACTB, LAP3, LAPTM5, LDLR, LENG9, LGALS1, LGALS3, LHFPL2, LILRA5, LILRB2, LILRB4, LMO2, LMO4, LPXN, LST1, LY6E, LYN, LYPD3, LYSMD2, LYZ, MAML2, MANF, MAP2K3, MAP3K20, MAP4K4, MAPK6, MAPKAPK2, MARCKS, MARCKSL1, MARCO, MASTL, MBNL1, MDM2, MED13, MEFV, MET, MGST1, MIDN, MLLT6, MMP14, MMP19, MMP9, MN1, MNDA, MOB1A, MPZL1, MS4A4A, MS4A7, MSANTD3, MSC, MSN, MSR1, MTF1, MTHFD2L, MYCBP2, MYDGF, MYL6, MYO9B, N4BP2L2, NAA50, NAP1L1, NBN, NBPF19, NBPF9, NCS1, NDRG1, NDUFB9, NEK7, NEMP1, NENF, NFIL3, NFKB2, NFKBID, NFKBIZ, NIBAN2, NME2, NMI, NOTCH2, NPC1, NR4A1, NR4A3, NRIP3, NT5C3A, NUB1, OAS1, OASL, OLR1, OSM, OTUD1, OXSR1, P2RX7, P4HB, PABPC1, PABPC4, PAG1, PAK2, PALM2AKAP2, PAPOLA, PAPSS2, PCGF5, PCID2, PDCD4, PDE4A, PDE4DIP, PDE7A, PDIA3, PDIA6, PDLIM5, PDLIM7, PDXK, PEA15, PEDS1, PELI1, PFDN5, PFN1, PGD, PHACTR1, PHLDA1, PIK3CB, PIK3R5, PIM3, PITPNA, PJA2, PKM, PLA2G7, PLAC8, PLAUR, PLD1, PLEC, PLEK, PLEKHO1, PLIN3, PLK3, PLP2, PMAIP1, PMEPA1, PMP22, PNP, PNRC2, PPIB, PPIF, PPM1K, PPP1R14B, PPP1R15A, PPP1R17, PPP1R18, PPP2CB, PPP4C, PRDX1, PRKAG2, PSMA4, PSMA6, PSMA7, PSMB8, PSMB9, PSMD11, PSMD7, PTAFR, PTGER4, PTGIR, PTGS2, PTPN1, PTPN12, PTPRC, PTPRE, PTX3, RAB10, RAB13, RAB31, RAB5IF, RABGAP1L, RABGEF1, RAC1, RALGDS, RAP2C, RAPGEF2, RASGEF1B, RB1CC1, RBBP6, RBCK1, RBKS, RBM17, RCSD1, REL, REV3L, RGS10, RHOA, RHOH, RHOQ, RHOU, RIGI, RIN2, RIPK2, RIPOR2, RIT1, RNASEK, RNF13, RNF144B, RNF149, RNF19B, RSAD2, RTN4, RUBCNL, RYBP, S100A10, S100A12, S100A4, S100A6, S100A8, S100A9, SAMD9, SAMD9L, SAR1A, SASH1, SCARB2, SDC2, SDCBP, SDF2L1, SEC22B, SEC24D, SEC61A1, SEC61B, SEC61G, SEC62, SEL1L, SELENOK, SEMA3C, SEMA6B, SFR1, SFT2D2, SGK3, SGPL1, SGPP2, SH3BGRL3, SH3BP5, SH3KBP1, SIAH2, SIGLEC14, SIPA1L1, SLAMF1, SLAMF7, SLC11A1, SLC11A2, SLC15A3, SLC16A10, SLC16A3, SLC16A6, SLC25A37, SLC2A3, SLC31A2, SLC39A8, SLC43A2, SLC44A1, SLC6A6, SLC71A1, SLC7A11, SLC7A5, SLC7A7, SMAP2, SMARCA5, SMCHD1, SMCO4, SMIM3, SMOX, SMPDL3A, SNX10, SNX9, SOCS1, SOD1, SOS1, SP110, SP140, SPCS3, SPHK1, SQSTM1, SRGAP1, SRGN, SRI, SRSF7, SSH1, SSR2, SSR4, ST3GAL1, ST8SIA4, STAG2, STARD4, STAT3, STAT4, STAT5A, STK17B, STK26, STK4, STX11, SUCNR1, SURF4, SYNJ2, TAF13, TAGAP, TALDO1, TAOK3, TAP1, TBC1D7, TCF7L2, TDP2, TENT5A, TET2, TGFB1, THAP2, THBS1, TICAM1, TLE4, TLK1, TLNRD1, TLR2, TM9SF3, TMED2, TMEM140, TMSB4X, TNF, TNFRSF1B, TNFSF10, TNFSF13B, TNFSF14, TNFSF8, TNIP1, TNIP3, TOM1, TOP1, TP53BP2, TPM4, TPP1, TPRA1, TPT1, TRAF1, TRAM1, TRAPPC5, TREM1, TRIM69, TSC22D1, TUBA1B, TUBA1C, TUBA4A, TUBB4B, TUT7, TXNIP, TXNRD1, UBA52, UBC, UBE2E1, UBE2S, UBTD2, UGP2, USP15, VAPA, VASP, VCAN, VCPIP1, VEGFA, VIM, VMO1, VRK2, WARS1, WDR11, WIPF1, WSB1, WTAP, XRN1, YBX1, YRDC, YWHAB, YWHAE, YWHAQ, YWHAZ, ZC3HAV1, ZFP36, ZFR, ZFX, ZFY, ZFYVE16, ZKSCAN1, ZNF697, ZNF706, ZNG1A, ZNG1B, ZNG1E, ZNRF2

Column: mmc2.xlsx-TI_DEGs-Unnamed_6
Genes (160): ACOD1, ADAM19, ANKRD22, ANXA1, APOBEC3A, APOL2, APOL6, ARAP2, ARID5A, ARID5B, ATF3, ATF5, BATF, BCL2A1, BCL3, C3AR1, CALHM6, CCL20, CCL3, CCL3L1, CCL8, CCR1, CD274, CD300E, CD69, CD86, CEBPD, CFLAR, CGAS, CNDP2, COTL1, CREM, CSF2, CST3, CTSB, CTSC, CTSS, CXCL1, CXCL10, CXCL11, CXCL2, CXCL3, CXCL8, CYRIA, DDX3X, DNAJA1, DSE, DYNLT1, F3, GADD45B, GBP1, GBP2, GBP4, GBP5, GK, GLUL, GNB4, GPR183, GRINA, GTF2B, HERC5, HES4, HIF1A, ID2, IDO1, IFI30, IFIH1, IFIT1, IFIT2, IFIT3, IFITM3, IGSF6, IL10RA, IL1A, IL1B, IL1RN, IL27, IL36G, IL6, IRF1, IRF8, ISG15, ISG20, KCNJ2, KCTD12, KLF6, LACTB, LAP3, LILRA5, LILRB1, LILRB2, LILRB3, LITAF, LY6E, LYSMD2, LYZ, MEFV, MS4A7, MT2A, MX1, MXD1, NABP1, NECTIN2, NT5C3A, NUB1, OAS1, OAS3, OASL, OLR1, OPTN, PABPC1, PELI1, PHLDA1, PIK3AP1, PSMB9, PTGS2, PTPN1, PTPN2, PTPRC, PTX3, RHOH, RIGI, RIN2, RNF144B, RNF19B, RNF213, RSAD2, SAMD9, SAMD9L, SAMHD1, SAMSN1, SAT1, SLAMF7, SLC31A2, SMCHD1, SMIM3, SNX10, SOCS1, SOCS3, SPATS2L, STAT3, STX11, TAP1, TLR4, TMSB10, TMSB4X, TNF, TNFRSF1A, TNFSF10, TNFSF13B, TNIP3, TRIM22, TYMP, VMP1, WARS1, WSB1, XRN1, ZC3HAV1, ZEB2, ZFP36

Column: mmc2.xlsx-TI_DEGs-Unnamed_12
Genes (61): ABCA1, ACOD1, ACSL4, ACTG1, CCL2, CCL3, CCL3L1, CCL7, CCL8, CD93, CEBPB, CMPK2, CXCL1, CXCL10, CXCL11, CXCL5, CXCL8, DSE, DUSP6, G0S2, GBP1, GBP3, GBP4, GBP5, HERC6, HIF1A, IDO1, IFI16, IFI44L, IFI6, IFIT1, IFIT2, IFIT3, IFITM3, IL6, LILRB2, METTL9, NACA, NCOA7, PFN1, PPIF, PRDX1, PTPN2, RAB32, RNF213, RSAD2, SAMD9, SAMD9L, SEC62, SH3BP5, SLC11A1, SMIM3, SP110, THBS1, TIMP1, TNF, TNFSF10, TPM3, VCAN, VEGFA, XRN1

Column: mmc2.xlsx-TI_DEGs-Unnamed_18
Genes (328): ACSL1, ACTG1, ACTR3, ADAM19, AHNAK, AHR, AIF1, AKAP13, ALOX5AP, ANTXR2, ANXA1, ANXA2, APOL2, APOL6, ARF6, ARID4B, ARID5A, ARL4C, ARL6IP1, ARL6IP5, ARL8B, ATF4, ATF5, ATG3, ATP5F1E, ATP5MC2, ATP5MJ, ATP6V0B, ATP6V0E1, ATP6V1G1, BAZ1A, BCL3, BLOC1S2, BRI3, BTF3, BTG1, CAPG, CAPN2, CAST, CCL20, CCL3, CCL3L1, CCL4, CCL4L2, CCR1, CD300E, CD63, CD74, CDC42, CDKN1A, CDV3, CEBPB, CEP170, CEP350, CFL1, CGAS, CIB1, CKAP4, CLEC12A, CLEC7A, CLIC1, COMMD6, CORO1C, COTL1, COX4I1, CRIP1, CSF2, CSF3, CST3, CTSB, CTSS, CTSZ, CUL1, CXCL1, CXCL2, CXCL3, CXCL5, CXCL8, CYP1B1, CYRIB, DAPP1, DBI, DNTTIP2, DRAP1, DSE, DUSP2, EDN1, EEF1A1, EEF1B2, EEF1D, EEF1G, EFHD2, EIF1, EIF3K, EIF4G2, EIF5, ELK3, ELOB, EMP1, EMP3, ENO1, F3, FAM107B, FAM177A1, FAU, FCN1, FKBP1A, FPR1, FXYD5, GABARAPL1, GADD45B, GAPDH, GBP2, GCLM, GNA13, GNAS, GNB4, GNG10, GNG5, GPCPD1, GPR183, GPX4, GRN, GSTP1, GUK1, H3-3A, HCST, HINT1, HLA-DPB1, HLA-DRB1, HMGA1, HMGB1, HNRNPA1, HNRNPH1, HNRNPM, HSP90AB1, HSPA1A, IER3, IFI30, IFIT1, IFIT2, IFITM2, IGSF6, IL1A, IL1B, IL1R1, IL1RN, IL6, INHBA, IPO7, IRAK1, ISG15, ITGA5, ITGAV, ITPRIPL2, JAK1, KCTD12, KIF5B, KLF6, LACTB, LAP3, LAPTM5, LCP1, LDHA, LGALS1, LHFPL2, LIMS1, LITAF, LMNA, LRRC8C, LRRFIP1, LRRFIP2, LSP1, LST1, LY6E, LYPD3, LYZ, MAP2K3, MAP3K2, MAP3K4, MARCKSL1, MCUB, MIDN, MNDA, MORC3, MXD1, MYADM, MYL12A, NACA, NAF1, NAP1L1, NCF2, NCOA4, NDUFB9, NEU4, NFKBIZ, NIBAN2, NME2, NPC2, NUB1, OGFR, OLR1, PABPC1, PDCD6IP, PDLIM7, PDSS1, PEDS1, PFDN5, PFN1, PKM, PLAUR, PLEC, PLEKHO1, PLIN3, PNP, PNRC1, PPIF, PPP1CB, PPP1R18, PRELID1, PRKAG2, PRNP, PSMA6, PSMA7, PSMB9, PTAFR, PTGES3, PTGS2, PTMA, PTP4A2, PTPN12, RAB32, RAB5A, RAB5IF, RAC1, RACK1, RALA, RB1CC1, RBPJ, RELA, REST, RGCC, RHEB, RHOF, RILPL2, RIOK3, RNASEK, RNF19B, RNF24, RRAGC, RSAD2, RTN4, RUNX1, RUNX3, S100A10, S100A11, S100A12, S100A4, S100A8, S100A9, SAMD9, SAMD9L, SCAF11, SEC11A, SH3BGRL3, SH3GLB1, SLC11A1, SLC16A3, SLC25A37, SLC25A6, SLC38A2, SLC43A2, SMCHD1, SNX10, SNX3, SOCS1, SPAG9, SPHK1, SPI1, SPPL2A, SQOR, SQSTM1, SRSF2, SRSF3, STK24, STX11, SYNJ2, TAGLN2, TENT5A, TFEC, THBS1, TKT, TLE3, TMEM50A, TMSB10, TMSB4X, TNF, TNFAIP2, TNFAIP6, TNFRSF1A, TNFSF10, TNFSF13B, TOMM7, TPM3, TPT1, TRAPPC5, TRIB1, TRIM25, TSPO, TUBB, TXNIP, TXNRD1, TYMP, TYROBP, UBA52, UBC, UBE2D1, UPP1, VAPA, VIM, VMP1, VOPP1, YBX3, YWHAZ, YY1, ZEB2, ZFP36, ZNF706

Column: mmc3.xlsx-Sheet1-Table_S2_Potential_TFs_in_each_monocyte_sub-population
Caption: MEF2A, five (ETS2, ATF4, NFAT5, PRDM1, and STAT6) and one (KLF6) specific TFs, respectively (**Table S2**)  Table S2. Potential TFs in each monocyte subpopulation
Genes (28): ATF3, BACH1, BATF, CEBPB, EP300, FOSL1, FOSL2, GTF2B, HIVEP1, HIVEP2, IRF1, IRF2, IRF7, IRF9, JUNB, JUND, MAFF, MEF2A, NFE2L2, NFKB1, NFKB2, REL, RELA, RELB, SPI1, STAT1, STAT3, XBP1

Column: mmc3.xlsx-Sheet1-Unnamed_5
Caption: MEF2A, five (ETS2, ATF4, NFAT5, PRDM1, and STAT6) and one (KLF6) specific TFs, respectively (**Table S2**)  Table S2. Potential TFs in each monocyte subpopulation
Genes (15): ATF3, BACH1, BCL3, CEBPB, IRF1, IRF7, NFKB1, NFKB2, REL, RELA, RELB, SPI1, STAT1, STAT2, STAT3

Column: mmc3.xlsx-Sheet1-Unnamed_10
Caption: MEF2A, five (ETS2, ATF4, NFAT5, PRDM1, and STAT6) and one (KLF6) specific TFs, respectively (**Table S2**)  Table S2. Potential TFs in each monocyte subpopulation
Genes (25): ATF4, BACH1, BCL3, CEBPB, ETS2, HIVEP1, IRF1, IRF2, IRF5, IRF7, IRF8, IRF9, MAFG, NFAT5, NFE2L2, NFKB1, NFKB2, PRDM1, REL, RELA, RELB, SPI1, STAT1, STAT6, TPM3

Column: mmc3.xlsx-Sheet1-Unnamed_15
Caption: MEF2A, five (ETS2, ATF4, NFAT5, PRDM1, and STAT6) and one (KLF6) specific TFs, respectively (**Table S2**)  Table S2. Potential TFs in each monocyte subpopulation
Genes (28): ATF3, BACH1, BATF, BCL3, CEBPB, EP300, FOSL2, HIVEP1, IRF1, IRF2, IRF5, IRF7, IRF8, IRF9, JUNB, KLF6, MAFF, MAFG, NFE2L2, NFKB1, NFKB2, REL, RELA, RELB, SPI1, STAT1, STAT2, STAT3
